Gene lists read by software from the paper's tables and supplementary files (Rummagene). Names were converted to human gene symbols, whatever the organism studied; row order is not kept.

Genes (775): KDSR CD4 YPEL1 CDK14 PPP1R3C GFRA1 ANKRD6 CLEC2D ADGRG2 PRSS35 PARM1 CNIH3 MYCN LPL FCHSD2 ABCA5 MAEL CADPS2 CYP2R1 RCOR1 DPYD DIO3 CD83 MAPT PSMD12 CABLES1 RYR2 EFEMP1 CDC42EP3 SCAMP2 PRDM14 ENTPD3 IGF1 KIT C3 PTX3 CXCR4 ETFRF1 GNGT2 HJURP H2BC5 FYN ZBTB16 DENND2C GDNF CRLF1 KATNAL1 SH2D4A MAB21L3 JAKMIP2 USP6NL STRBP COL15A1 PPP2R5A MASP1 TNFSF4 PIK3CG SLC8A1 ANLN PRKCB CDK6 VASH1 C6orf141 ACTC1 BTN3A1 SNRNP70 GRK5 ST8SIA5 SERPINE2 MID1 DGKD ALK ZFP42 GULP1 NEK10 PCDH11X PGM1 IFT88 ST8SIA2 IRX3 PLA2G4A EFNB1 POSTN SLC39A14 RAMP2 ABCG2 SPOPL WDFY2 PHF19 ATG16L1 GALNT17 ZNF32 CCNB1IP1 ATP1A1 NDST3 SMAD3 CDH10 PCOLCE2 PEG10 SPSB1 CHORDC1 RIC1 MTIF3 ZNF711 MS4A4A PTPN22 ID2 AP4B1 SLCO5A1 GUCY1A1 MYC TMEM183A EGR2 PLK2 GNAO1 CPEB2 RND3 FGFR2 SIM2 CEACAM1 SNF8 MAFB ACACB CWC15 ADGRV1 GFRA3 GNA14 RFESD LRRN1 ELL2 HNMT SNAP25 IL6ST ABCA6 EIF3E RASAL2 IFTAP HSPB8 SORD CDH8 GUCA1A NTNG1 TFAP2B FUCA1 SCP2 CNR1 EMP2 CPED1 PTPN5 LRRC19 FLRT2 STXBP5 LPAR1 RASGRP3 MYL7 DEPDC1 CDS1 GAS1 F3 RFTN1 CCL28 GPR4 THAP2 SLC43A1 HOXA2 SCNN1G RAB27B STK17B ZYG11A ACSL1 PAQR5 CHMP5 BCAR3 LPAR4 EPHA3 BDKRB1 PTTG1IP TRMT9B KCNE3 AS3MT FRAS1 EDNRB SPSB4 HPF1 PIK3C3 COL3A1 TUFT1 IL18 CASP8 GLG1 TMEM71 GALNT4 CD24 MB21D2 NPY1R SCMH1 ADAMTS1 OLFML2B SETBP1 CDC37L1 SNAI2 SH2B3 MANBA ACTR6 CDC42BPA BTN2A2 ACTG2 CA3 TBC1D31 HSD17B2 NUDT11 FKBP1A RAB3C PDGFRL GAP43 DLG2 HECTD4 PHLDB2 STARD8 FADS2 DYNLT5 TRDN GPR137B OSBPL10 SPATA6L DUSP10 SCLT1 TNIK CXCL2 MAGEA1 COLGALT2 DIO2 OLFM3 KAT2B TIGD2 ATP2B4 MIER1 SLC24A3 TRIB2 MED4 MAL2 PPARG SOX6 FADS3 EXPH5 NGLY1 ARHGEF3 PRICKLE2 CLDN1 OXTR MARK3 ATP8B1 NR3C1 KCNG1 PCDH7 MGARP PTGS2 PWWP3B ZSCAN4 ST8SIA3 TSHZ3 SYNE2 MARCHF7 EPHX1 KLHL13 DCBLD1 TIAM2 C5orf46 ALPL IL1RAP MME PTGER4 KCNMA1 PLAT NCAPH CALB2 ADAMTSL1 PTPN13 LDB2 SYT1 PCDH17 HEG1 KCNA2 FGFBP2 SH2D1B NFASC PI4K2A SEMA5B ALG6 NCEH1 CFAP298 VGLL3 NCAPG ADCY5 CEMIP OSBPL6 ROPN1 STAC CNTN1 NEBL GLOD4 LBH CTTNBP2 PDGFRB PRSS23 DNAJC12 STEAP2 DRC11 ELOVL2 GALNT7 OR2B3 C1orf198 FAS ATP10D GLIS3 CNTN5 MTCH2 HHEX CDCA2 MEGF10 B3GALT2 PREX1 SNX25 CA8 CLMP SYTL5 RANBP17 CAPN6 ACTA2 PURG CNKSR3 OR10AD1 TLR6 JADE1 GIPC2 PCDH18 PLPP3 KMO CCN4 SYT10 MCTP1 CCDC136 LMO3 SCARA3 SNRPB2 EDNRA ISCU SGMS2 KRTAP3-2 NELL2 RGS2 MC4R KLHL4 LHFPL6 CLCA2 VEGFC DLC1 UNC5C ADAMTS3 H1-2 TUBA1A SYT6 STARD13 ITGA2 CREB3L2 ADRB3 BMP5 TNFRSF21 C1QTNF3 RIMS2 NDST1 PLN TAFA2 GRIA2 LRRC4 PAPPA EHBP1 DAPK2 UNC13B DCC FGL2 STAR AK3 KCNN1 LUM MEF2C DUSP7 BCLAF3 ARSJ TNS3 PDS5B RAB3IL1 ACP3 CMKLR2 PHOSPHO1 IDI1 KHK FNBP1 OPCML SPOCK1 C18orf32 SLC7A8 OLR1 ENAH PALLD CALCR NMNAT1 C3orf52 GPR158 ST3GAL6 SLC22A23 ATP1A3 PDGFC OTX2 BDKRB2 FBXO32 CARD8 EVA1C DNAJC6 CLDN16 OR5P3 ITGB2 RHOH CCDC144A RBKS ASPM UGT3A2 RNF148 TTLL5 CDKN3 ABCB4 MPZL2 INSR DPF3 GBP3 MYH10 RIPK2 INS-IGF2 TLE1 ATF7 BAG2 ZDHHC21 REEP3 OSBPL3 PCSK2 TRERF1 BUB1 MARCHF3 CPA4 NUDT4 DNAH17 MAPK8IP1 NEFH CLEC1A GRPR KASH5 PAX7 GALNT10 GDF15 ADORA2A BDP1 FOS CPE DCLRE1B ENG SEMA3E CALM1 GHR IPO5 PLS1 DCTPP1 GNGT1 OLFM1 RNASE1 EXOC3L2 FAM43A ZBTB35 SFRP1 PLCE1 CSPG5 PMS2 LRRN4 RUNX2 LMLN JPH1 CHRM2 ARHGEF6 KALRN SLC25A51 RBM25 NAPEPLD FAT4 ERAP2 CDH6 ADGRF4 UTS2 OLFML3 MYOCD ALCAM CAB39L GRIK3 TLCD4 FGF2 GBP7 FOXO4 TRIM48 TSPAN11 EXOC6 OTULINL CYP1B1 KCNB1 FANK1 IL1A RGCC FUCA2 SEMA5A ADRA1D CDC20 PITPNA LSAMP PTHLH ABHD18 NEXN FLT1 TLR3 WLS NPR3 MND1 TINAGL1 DRD2 SLC39A8 SLFN12 DPP4 SLC4A4 PLXNA2 FOXN2 LMCD1 PGM2L1 MANSC1 TEX9 OR6N1 PSME3IP1 FABP4 STEAP3 ATP7A SEPTIN6 PARD3 CACHD1 CYRIA SLFN11 VWA5A GALNT5 H2AC6 ZCCHC12 MED12L PTPRN PLVAP HSD11B1 SLC18B1 SLAIN1 BHLHE40 ALKAL2 ERG BOC SGK1 HAP1 PDGFD NCOA7 BCL2 TCF4 SYNPR PPP1R1A PXK HOXA5 USP53 N4BP2L2 ABCC4 IGFBP3 PARPBP KIAA0232 TSPAN2 ADGRL4 NFKB1 CCND1 CAMK1G RORA MRPL42 MYOM2 PDIA5 ABCC9 DSEL S100B GCH1 TMEM266 CEP70 MCC BRIP1 EPHB3 BCL6B IGFBP4 TGFBI MAB21L2 TRHDE CYP7B1 RARB LSM6 PDE3A SH3RF2 ACTN2 FHL2 DTX3L KYNU SMYD3 RNF182 SLC7A2 LYPD1 MMP1 SLCO3A1 XRCC4 IDS PTGER3 NRK SLC25A16 SLC1A1 ST6GALNAC3 DNAJA2 NPY5R NANOS1 CLSTN2 MRGPRF TENM1 PLAC8 ANKH PDE1C EZH2 CDCA7L SLC1A3 TGM2 TMEFF2 GLCE MCM9 RCN3 UBE3D GABRA5 L3MBTL3 MKKS HEPN1 OLFM2 DPYSL3 DYNLL1 SLC5A6 TAL1 AFAP1L2 RARRES2 DUSP6 SLC26A2 IL13RA1 VRK1 NEK7 ZFYVE21 GPC3 DAPK1 SGO1 EPB41 CYP27A1 NKX2-2 SLC40A1 FZD4 CCDC80 ZC3H13 LRRIQ1 BGN APLN PRKCZ STON1-GTF2A1L MAP2K6 PTPRD PCMTD2 DCX CCNA2 RBMS3 POC1B JAK1 KCNE1 TNFAIP3 SDC4 IFI44L LONRF1 COL21A1 FGF14 CD34 S1PR1 PRDM1 TTYH2 GPR65 SSBP2 MAP3K2 ETS2 PADI2 POLK CDH12 COMMD3 NTS CADM1 JARID2 KIF18A PARD3B MTMR6 FIBIN MPHOSPH6 GRAMD1B MOXD1 ARRB1 SP140 RUBCNL DLX5 PDGFRA RSPO3 SLC9A7 F2RL2 JDP2 RANBP3L FCGRT SDK1 RELN ELN LSMEM1 WWOX ERRFI1 BAHCC1 CRABP2 GUCY1B1 NRG4 GRM2 ITM2A ICAM2 PDE5A H4C9 SLC17A7 GBP1 MMP9 CXCL8 DENND1B THYN1 TRIM55 KCNH7 AFF3 FST TIMP1 SORBS2 MAP7D2 RNF144B CER1 SLC22A3 PTPRG GIMAP8 CXCL6 LIN28A EPSTI1 AKAP7 CYYR1 BBX GEM FREM1 ATP11C TOX2 ICAM1 BCL11B RASSF2 MUCL1 RNF133 HOOK1 FDX1 POU4F1 HEY1
Column: pone.0019305.s001.xlsx-Table_S1A-Gene_Symbol; pone.0019305.s001.xlsx-Table_S1B-Gene_Symbol
Caption: arrays. Over 800 transcripts were significantly modulated by EWS-FLI1 (FDR<0.1 and fold change >1.5; **Table S1A**)  A. Significant EWS-FLI1 modulated transcripts. B. Overlapping EWS-FLI1 target genes in published datasets.(XLSX)  Click here for additional data file

Genes (306): NMNAT1 PARPBP PCDH7 NCOA7 RBMS3 LONRF1 CPA4 TFAP2B PRICKLE2 MYC TNS3 PHF19 PDIA5 MPZL2 PAPPA RANBP3L CPE PARM1 SMAD3 HEG1 S1PR1 TNIK ICAM1 IPO5 NEK7 FGF14 PTGS2 FBXO32 ADGRL4 LHFPL6 MRPL42 KYNU TNFSF4 SORBS2 SLC25A51 TMEM71 H1-2 RIC1 RND3 FLRT2 CER1 HOOK1 CRABP2 C1orf198 CDCA7L WWOX PDGFC RNF144B IL18 NTS SYNPR BCL6B JARID2 RCN3 ADGRG2 CDC42EP3 LYPD1 TSPAN11 NR3C1 SYT6 MRGPRF SGK1 PTX3 PTGER4 STRBP BMP5 LRRIQ1 CTTNBP2 HJURP PDS5B XRCC4 IFTAP IRX3 NEBL EPB41 PDGFRB TRIM55 FAS PDE5A ID2 F2RL2 ATP10D COL21A1 CPEB2 BTN3A1 SPSB1 TGM2 HSPB8 GRPR PLN DIO3 CLSTN2 PRSS23 GDF15 GUCY1A1 OTX2 LIN28A ARRB1 NCEH1 RGS2 GALNT10 OLR1 MARCHF3 DPYD USP53 RASAL2 SGMS2 TNFRSF21 SYTL5 ACSL1 NPY1R BRIP1 NELL2 PARD3B NDST3 ENG CABLES1 CCN4 LMO3 FADS2 KIF18A TRIB2 MASP1 ITGA2 GULP1 PTPRD KCNE1 IL13RA1 CLCA2 MAB21L2 BHLHE40 PRKCB UBE3D LPAR4 LMCD1 IL1A KLHL13 NPR3 PTPRN MYCN REEP3 EIF3E PTTG1IP ALG6 EMP2 ARSJ ATP7A C3 CCND1 IDS FGFR2 SDC4 CXCL6 SSBP2 LSM6 FUCA2 ZNF711 FADS3 PALLD TRIM48 CXCL2 STAC GRK5 NCAPH DCBLD1 TUFT1 PCMTD2 OXTR STXBP5 CHMP5 IL6ST BDKRB2 YPEL1 SP140 RAB3C ACTR6 JAK1 ADGRV1 CLDN1 BUB1 PAX7 STEAP2 EFEMP1 ST8SIA3 SLFN12 ACTA2 ANLN CCDC80 FUCA1 SEMA5A CACHD1 TBC1D31 NEXN NAPEPLD ZFP42 PTPN13 H4C9 LRRC4 DUSP10 PLAT ARHGEF3 VRK1 PDE1C FREM1 TIMP1 CEACAM1 PRDM14 GBP1 FCHSD2 RFTN1 ELOVL2 IGFBP4 FHL2 MGARP NFKB1 TINAGL1 PDE3A PPP1R1A GBP3 MYOCD NCAPG ERAP2 ERRFI1 CASP8 RARB PTPN5 SLC7A8 GDNF SLC8A1 SEMA5B PI4K2A NDST1 ATP1A3 BGN CCDC136 CDCA2 PTHLH ALKAL2 ZC3H13 SGO1 ALPL GALNT5 DEPDC1 MPHOSPH6 CYP1B1 CCNB1IP1 MED12L OLFM3 CD24 HNMT EZH2 SYNE2 BDKRB1 STARD13 IL1RAP SCP2 PLAC8 MND1 ZBTB16 SH2D4A ST6GALNAC3 AS3MT GLIS3 JDP2 GNA14 PCDH18 ASPM BOC GBP7 CCNA2 OSBPL3 MAP2K6 GPR158 CDC20 CEP70 CEMIP MCTP1 TGFBI KCNMA1 PRDM1 CDKN3 NRK MMP9 FRAS1 DCX CDC42BPA OLFM1 TLR6 GIPC2 PLK2 CDK6 RUNX2 FAM43A INSR SNAP25 LDB2 OSBPL10 COMMD3 VEGFC LRRN4 SLC4A4 CXCL8 DIO2 UGT3A2 NTNG1 EDNRA
Column: pone.0019305.s003.xlsx-Table_S3A-Gene_Symbol
Caption: EWS-FLI1 reactivated expression of 81 hNCSC-associated genes and inhibited expression of 126 hNC-MSC-associated genes (**Table S3A**)  A. Transcripts specific to NCSC gene signature and significantly altered by EWS-FLI1 in NC-MSC. B. Over-represented gene ontologies among NCSC-specific genes that were also significantly altered by EWS-FLI1 in NC-MSC.(XLSX)  Click here for additional data file

Paper: PMC3084816
